Paper: PMC5669857 (part 2 of 2)
Source: Rummagene, which extracts columns of genes from supplementary tables. Genes are given as human symbols even where the study used another organism, and not in the table's order.

Column: oncotarget-08-81892-s002.xlsx-Sheet1-Associated_Gene_Name
Caption: in NOKs+HPV16 compared to NOKs. A full list of these genes is given in **Supplementary Table S1**
Genes (2229): A2ML1, AAK1, AAMDC, AARS1, AARS2, AASS, ABCA1, ABCA2, ABCA7, ABCC3, ABCD1, ABCF2, ABCG1, ABHD14B, ABHD15, ABHD2, ABHD4, ABI1, ABL2, ABTB2, ACADS, ACAT2, ACBD3, ACOT7, ACOX3, ACP6, ACSF3, ACTL10, ACTR2, ACVR1, ADAM10, ADAM8, ADAMTS1, ADAMTS13, ADAMTS15, ADAMTS6, ADAP1, ADAT1, ADCK5, ADD3, ADGRF4, ADGRG6, ADISSP, ADM2, ADRA1D, ADRB2, AGO1, AHRR, AIMP2, AKAP13, AKAP9, AKT3, ALCAM, ALDH2, ALDH7A1, ALOX12B, ALOX15B, ALS2CL, AMDHD2, AMIGO2, AMMECR1L, AMN1, AMOT, AMPD3, AMY2B, ANAPC2, ANK2, ANK3, ANKDD1A, ANKMY2, ANKRD12, ANKRD16, ANKRD28, ANKRD29, ANKRD33B, ANKRD50, ANKRD6, ANLN, ANO1, ANO6, ANO9, ANP32B, ANP32E, ANPEP, ANTKMT, ANXA2, ANXA5, ANXA6, AOC2, AOC3, AOX1, AP2B1, AP3B1, AP5Z1, APAF1, APBA3, APBB2, APCDD1, APOBEC3B, APOL1, APOL2, APOLD1, AQP3, ARAP2, AREG, ARF6, ARFGAP3, ARFGEF1, ARFRP1, ARHGAP11A, ARHGAP11B, ARHGAP12, ARHGAP17, ARHGAP19, ARHGAP24, ARHGAP27, ARHGAP33, ARHGDIB, ARHGEF12, ARHGEF2, ARHGEF3, ARHGEF4, ARID4A, ARID5A, ARID5B, ARL10, ARL14EPL, ARL15, ARL5B, ARL6IP1, ARMC9, ARMCX1, ARMCX3, ARMCX6, ARNT, ARRDC1, ARRDC4, ARSB, ARSD, ARSI, ARSK, ARVCF, ASAP3, ASB13, ASPM, ASS1, ATAD2, ATAD2B, ATF1, ATF2, ATF7, ATG16L2, ATL2, ATL3, ATP10D, ATP1B1, ATP2B1, ATP6V1A, ATP8B2, ATP8B3, ATRX, ATXN1, ATXN10, ATXN7, AURKA, AURKB, AXL, AZIN1, B3GALT6, B3GAT3, B3GNT3, B4GALNT4, B4GALT1, BACH1, BACH2, BAG2, BAIAP2L2, BAIAP3, BARD1, BAZ2B, BBC3, BBLN, BBOX1, BBS12, BBX, BCAR1, BCAT1, BCHE, BCL10, BCL2, BCLAF1, BCLAF1P2, BEX2, BEX4, BHLHE41, BICC1, BICDL2, BID, BIRC5, BLMH, BLTP3B, BMAL1, BMERB1, BMPR2, BOC, BOLA1, BOP1, BORA, BRD10, BRD8, BRWD3, BST2, BTG1, BUB1, BUB1B, BUB3, C12orf43, C1RL, C1orf122, C1orf159, C2CD5, C3, C3orf52, C4orf46, C7orf57, C8orf82, C8orf88, CACNG4, CACUL1, CALCOCO1, CALD1, CALHM2, CALM1, CALM2, CALM3, CALU, CAND1, CAPN15, CAPN3, CAPS, CASP4, CASP8, CAV1, CAVIN2, CBARP, CBL, CBLC, CBS, CBX1, CBX3, CBX5, CC2D1B, CCAR1, CCBE1, CCDC152, CCDC186, CCDC34, CCDC57, CCDC6, CCDC71, CCDC71L, CCDC78, CCDC80, CCDC85B, CCDC86, CCDC88A, CCDC9B, CCL5, CCN1, CCN2, CCNA2, CCNB1, CCNB2, CCNF, CCNG2, CCNL2, CCP110, CCSAP, CCSER2, CD109, CD14, CD1D, CD2AP, CDC16, CDC20, CDC25C, CDC42, CDCA2, CDCA3, CDCA5, CDCA8, CDH1, CDH11, CDH4, CDHR1, CDIPT, CDK1, CDK10, CDK14, CDK15, CDK19, CDK2, CDK5R1, CDK6, CDKL5, CDKN1C, CDKN2C, CDKN2D, CDKN3, CDPF1, CDV3, CDYL2, CEBPA, CELF1, CEMIP2, CENPA, CENPB, CENPE, CENPF, CENPI, CENPK, CENPL, CENPN, CENPO, CENPV, CENPW, CEP126, CEP128, CEP135, CEP170, CEP55, CEP70, CEP97, CERS3, CERS4, CERS6, CERT1, CES2, CFAP251, CFDP1, CFL2, CGB7, CGGBP1, CGN, CGREF1, CHAMP1, CHEK1, CHFR, CHMP3, CHMP6, CHPF2, CHST11, CHST2, CHSY3, CIAO3, CIART, CILK1, CIMAP1B, CIP2A, CISD3, CIT, CKAP2, CKAP2L, CKAP5, CKS1B, CKS2, CLASP1, CLBA1, CLCN5, CLCN6, CLCN7, CLDN1, CLDN15, CLDN23, CLDN7, CLDN9, CLEC11A, CLIC3, CLIP2, CLMB, CLOCK, CLSPN, CLTC, CMBL, CMKLR2, CMPK2, CNN3, CNOT6L, CNPY2, CNTLN, CNTN1, CNTNAP2, CNTRL, COA4, COBLL1, COL12A1, COL1A1, COL22A1, COL4A1, COL8A1, COL9A2, COMTD1, COQ2, CORO1B, CORO6, COXFA4L2, CPNE7, CPPED1, CPS1, CPSF4, CPT2, CPVL, CRAT, CREB3L2, CREG1, CREG2, CRELD1, CRIM1, CRIP2, CRISPLD2, CRTC1, CSDE1, CSF3, CSPG4, CSRP2, CST3, CSTA, CTH, CTSC, CTSV, CTTNBP2NL, CTU1, CTU2, CUL4B, CUL5, CUL9, CWC27, CWF19L2, CXADR, CXXC5, CYB5A, CYBC1, CYGB, CYLD, CYP1A1, CYP27B1, CYP2J2, CYP2U1, CYP4V2, CYREN, CYRIA, CYSTM1, CYTH1, DAAM1, DAPK1, DBF4, DBP, DCBLD1, DCUN1D3, DCXR, DDAH1, DDIT3, DDIT4, DDRGK1, DDX28, DDX3X, DDX46, DDX51, DDX6, DDX60, DDX60L, DEK, DENND2B, DENND2C, DENND2D, DEPDC1, DEPDC1B, DEPDC7, DEPP1, DERL3, DGCR8, DGKQ, DHFR, DHODH, DHRS7B, DHX37, DHX58, DIAPH1, DIAPH3, DIP2B, DIP2C, DISP3, DKK1, DLG4, DLGAP5, DLX5, DNAAF3, DNAH1, DNAJA4, DNAJB1, DNAJB4, DNAJC13, DNHD1, DNM1L, DNMBP, DOCK1, DOCK10, DOCK4, DOK7, DOLK, DOP1A, DPH2, DPH7, DPP7, DPYD, DPYSL2, DPYSL3, DPYSL4, DR1, DRD2, DSC2, DSC3, DSE, DSG1, DSG2, DSN1, DSP, DTD1, DTX3L, DUS1L, DUSP10, DUSP11, DUSP2, DYNC1LI2, E2F2, E2F7, E2F8, ECHDC3, ECI1, ECI2, ECM2, ECT2, EDN1, EDN2, EEA1, EEF2KMT, EEIG2, EFEMP1, EFHC1, EFNA5, EFNB2, EFS, EGFL7, EGLN3, EHF, EIF4B, EIF4EBP1, EIF4EBP3, EIF4G2, EIF5B, ELAVL2, ELF1, ELK3, ELMO3, ELOVL4, ELOVL5, EME2, EMP1, EMP2, EMP3, EMSY, ENC1, ENDOV, ENGASE, ENSA, ENTPD2, ENTPD6, ENTR1, EPB41L2, EPHB3, EPN3, EPPK1, EPS8L2, EQTN, ERBIN, ERCC6L, ERG28, ERVMER34-1, ESPL1, ESPN, ESRP1, ESRRA, ETS1, ETV3, ETV4, EXD3, EXO1, EXOC6B, EXOSC4, EXOSC5, EXPH5, EZH2, F11R, F2RL1, FAABTP, FAAH, FAAP100, FADD, FADS1, FADS2, FADS3, FAM114A1, FAM171A1, FAM171B, FAM174C, FAM20C, FAM241B, FAM3A, FAM86B1, FANCF, FANCI, FARSA, FASTKD5, FAT4, FAXC, FBLN1, FBN1, FBXL17, FBXL6, FBXO11, FBXO25, FBXO3, FBXO32, FBXO8, FBXW5, FCHO1, FCHSD1, FDFT1, FDPS, FEM1B, FEM1C, FER, FERRY3, FGD4, FGD6, FGF2, FGFR2, FGFRL1, FH, FHIP1A, FHIP2B, FICD, FIGN, FILIP1L, FIRRM, FKBP5, FLAD1, FLRT2, FLYWCH1, FMR1, FN1, FNBP1L, FNDC1, FNDC3B, FNIP1, FNIP2, FOLR3, FOS, FOXJ2, FOXM1, FOXN1, FOXN2, FOXN3, FOXO1, FOXO3, FOXP1, FRAS1, FRMD4B, FRMD5, FRMD6, FRMD8, FRRS1, FRYL, FST, FSTL1, FTH1, FTL, FUT3, FUT4, FXR1, FXYD3, FZD10, FZD7, G2E3, GAA, GAB1, GABRE, GADD45A, GAK, GALE, GALK1, GALNT10, GAS2L3, GAS6, GATA3, GATA6, GATD3, GBP1, GCA, GCH1, GCLC, GDF15, GEM, GFOD1, GHDC, GJA5, GJC1, GLCE, GLI3, GLRX, GLUL, GMPR, GNA13, GNAI1, GNAL, GNB4, GNG12, GOLGA2, GOLGA4, GPATCH11, GPBP1L1, GPC3, GPC4, GPC6, GPCPD1, GPD2, GPR176, GPR87, GPRC5A, GPSM2, GPT2, GPX1, GRAMD2B, GREB1, GREM1, GREP1, GRIN2D, GSDMA, GSDMB, GSR, GSTA4, GSTCD, GSTM3, GTPBP2, GTPBP6, GTSE1, GUCY1B1, H1-2, H2AC18, H2AC19, H2AC20, H2AC25, H2AC6, H2AJ, H2AZ2, H2BC12, H2BC12L, H2BC15, H2BC18, H2BC5, H3C14, H3C15, H3C6, H4C14, H4C15, HACD2, HACD4, HADHA, HAGHL, HAS3, HBEGF, HCAR2, HCFC2, HCLS1, HDDC3, HDX, HEATR3, HECA, HEG1, HELZ, HELZ2, HEMK1, HEPH, HERC3, HERC4, HERC5, HERC6, HEXD, HFE, HGH1, HIPK2, HIRIP3, HIVEP2, HJURP, HLA-A, HLA-B, HLA-C, HLA-F, HLF, HM13, HMBS, HMCES, HMGB1, HMGB2, HMGB3, HMGCR, HMGCS1, HMGN5, HMGXB4, HMMR, HNRNPA1, HNRNPA1L2, HNRNPA1L3, HNRNPA2B1, HNRNPA3, HNRNPD, HNRNPDL, HNRNPH2, HNRNPH3, HNRNPL, HNRNPR, HNRNPUL2, HOMEZ, HOOK3, HOXD9, HPGD, HPS1, HPS6, HR, HS3ST1, HSD11B1, HSD17B1, HSD17B11, HSD17B2, HSF4, HSP90AB1, HSPA2, HSPA9, HSPB1, HTATSF1, HTR1D, HYCC2, HYLS1, IDS, IDUA, IER5L, IFFO2, IFI27, IFI35, IFI44, IFI44L, IFI6, IFIH1, IFIT1, IFIT1B, IFIT2, IFIT3, IFIT5, IFITM1, IFITM2, IFITM3, IFNK, IFT27, IFT70A, IFT81, IGF1R, IGFBP3, IGFBP6, IGFBP7, IGFL3, IKZF2, IKZF3, IL15RA, IL18, IL1RN, IL20, IL31RA, IL32, IL33, IL36R, IL4R, IL6R, IL6ST, INA, INCENP, ING3, INHBA, INPP4B, INPP5D, INPP5F, INTS5, IPMK, IQCE, IQGAP1, IQGAP3, IRF5, IRF6, IRF7, IRF9, IRS1, IRS2, ISG15, ISYNA1, ITGA3, ITGA6, ITGAV, ITGB1, ITGB6, ITPA, ITPR2, ITPRID2, ITPRIPL2, ITSN1, IVD, IZUMO1, IZUMO4, JADE1, JAK2, JHY, JMJD1C, JMJD4, JOSD2, KANK1, KAT14, KAT2A, KATNAL1, KBTBD2, KCMF1, KCNG1, KCNJ15, KCNMA1, KCNN4, KCNS3, KCTD15, KCTD3, KCTD9, KHDRBS1, KIAA0513, KIAA1328, KIF11, KIF13A, KIF14, KIF15, KIF17, KIF18A, KIF18B, KIF1B, KIF20A, KIF20B, KIF21A, KIF21B, KIF22, KIF23, KIF26B, KIF2C, KIF4A, KIF4B, KIFAP3, KIFC1, KIFC2, KITLG, KIZ, KLC3, KLF11, KLF12, KLF3, KLF5, KLF6, KLF9, KLHDC10, KLHDC4, KLHL13, KLHL23, KLHL24, KLHL35, KLHL4, KLHL5, KLK5, KMT2A, KMT2C, KMT2E, KNL1, KNSTRN, KPNA2, KPNA4, KPNB1, KREMEN1, KREMEN2, KRT15, KRT24, KRT80, KRT81, KRT83, KRT85, KRT86, KRTAP2-3, KRTCAP3, KRTDAP, KYNU, L3MBTL1, L3MBTL2, LAMB2, LANCL1, LANCL3, LAPTM5, LATS1, LATS2, LCMT2, LCOR, LCORL, LCP1, LDLRAD3, LEMD1, LEPR, LGALS3BP, LGALSL, LGR4, LHFPL2, LHFPL6, LHX1, LHX6, LIF, LIMA1, LIMCH1, LIMS1, LIN54, LIX1L, LLGL2, LMCD1, LMNB1, LMNB2, LMO7, LNPEP, LONP1, LONRF1, LOX, LOXL1, LPAR3, LPCAT2, LPIN3, LPP, LRATD1, LRIG3, LRP3, LRPAP1, LRRC14, LRRC8A, LRRFIP1, LRRFIP2, LRWD1, LSM14A, LTB4R, LTBP1, LUC7L2, LURAP1L, LUZP1, LVRN, LY6E, LYN, LYPD3, LYPD6B, MACROD1, MAD2L1, MAD2L1BP, MAGED1, MAGI3, MALL, MAML2, MAN1A1, MAN2A1, MANBA, MAP1B, MAP1LC3A, MAP2, MAP3K2, MAP3K4, MAP3K7CL, MAP4K3, MAPK10, MAPK11, MAPK12, MAPK15, MAPK6, MARS2, MASTL, MAT2A, MB21D2, MBD5, MBIP, MBNL1, MBNL3, MBP, MC1R, MCC, MCRIP1, MCRIP2, MCTP1, MDFI, MDFIC, MDK, MED13, MED13L, MED14, MED22, MED23, MEF2D, MEGF9, MEIOB, MEIS1, MEIS3, MELK, MELTF, MEST, METAP1, METRN, METTL25B, METTL26, MEX3C, MFAP2, MFAP5, MFSD12, MGA, MGMT, MIB1, MIB2, MICOS13, MID1, MID1IP1, MIER1, MIF4GD, MINPP1, MIS18A, MKI67, MKKS, MKNK2, MLLT10, MLLT3, MLPH, MLXIPL, MLYCD, MME, MMP15, MMP17, MMP2, MMP25, MMP9, MMS22L, MNMIP1, MNS1, MOB3B, MOCOS, MON1A, MORF4L2, MOXD1, MPHOSPH10, MPHOSPH6, MPHOSPH9, MPI, MPP7, MPST, MPZL3, MRM1, MROH1, MRPL12, MRPL41, MRPL57, MRPS12, MRPS18A, MRPS26, MRPS27, MRTO4, MSH4, MSL1, MSN, MST1, MST1R, MT1E, MTCL2, MTMR2, MTPN, MTSS1, MTUS1, MUS81, MVD, MX1, MX2, MXD3, MYADM, MYBBP1A, MYBL1, MYBL2, MYEOV, MYLIP, MYLK, MYO15B, MYO5A, MYO9A, MZF1, N4BP2L1, NABP1, NADK, NADSYN1, NALF2, NASP, NAT9, NATD1, NAV2, NAV3, NCAPD2, NCAPG, NCAPG2, NCAPH, NCEH1, NCF2, NCOA2, NCOA3, NCOA7, NDC80, NDE1, NDRG3, NDUFAF5, NEBL, NECAB1, NECAB3, NECTIN4, NEDD1, NEDD4L, NEDD9, NEIL3, NEK2, NETO2, NEURL1, NEURL1B, NEXN, NFAT5, NFATC4, NFIB, NFKBIZ, NGEF, NHS, NICOL1, NID1, NIPAL3, NIPBL, NKD1, NKTR, NLRC5, NLRP2, NLRX1, NME3, NME7, NMT2, NMU, NNMT, NNT, NOL6, NOP2, NOP56, NOTCH3, NOXA1, NPDC1, NPNT, NPTN, NQO1, NR1D2, NR2C2AP, NR2F2, NR2F6, NR3C1, NR4A2, NRAS, NRBP2, NRCAM, NRG1, NRIP3, NRK, NRP1, NRP2, NSD2, NSD3, NSMCE3, NT5DC3, NT5M, NTHL1, NTM, NTN4, NTNG1, NUCKS1, NUDT11, NUDT22, NUDT6, NUF2, NUPR1, NUSAP1, NUTM2A, NUTM2B, NUTM2D, NUTM2E, NXT1, NXT2, OAF, OAS1, OAS2, OAS3, OASL, OAZ2, OBSL1, OCLN, OGFR, OGT, OPHN1, OPLAH, OPN3, OPRL1, ORAI3, ORC1, OSBPL9, OTUD1, OTUD4, OVOL1, OXCT1, OXLD1, OXSR1, P2RX4, P2RY1, P3H2, PABPC1L, PACS2, PADI1, PADI2, PAFAH2, PAK2, PAK4, PALLD, PALS1, PAN3, PANX2, PAOX, PAPOLG, PAPSS2, PAQR4, PAQR6, PAQR8, PARP10, PARP12, PARP14, PARP9, PBK, PBRM1, PBX1, PBX4, PCDHGA11, PCED1A, PCK2, PCLO, PDCD4, PDCD6, PDE2A, PDE4D, PDE7A, PDGFB, PDGFC, PDLIM3, PDLIM4, PDPN, PEG10, PELI3, PER1, PER2, PET117, PEX10, PEX11G, PEX16, PEX5L, PEX6, PFAS, PGAP6, PGBD4, PGF, PGGHG, PGLS, PGM2L1, PGRMC2, PHACTR2, PHACTR4, PHF21A, PHF3, PHIP, PHLDA1, PHLDA2, PHLDB1, PHLDB2, PHYKPL, PI3, PIDD1, PIF1, PIGH, PIGN, PIGQ, PIK3C2B, PIK3CA, PIM1, PIMREG, PINX1, PIP5K1A, PITPNM1, PJA2, PKN1, PKN3, PKP4, PLAC1, PLAGL1, PLAT, PLD1, PLD5, PLD6, PLEKHA1, PLEKHA2, PLEKHA3, PLEKHA4, PLEKHA5, PLEKHF1, PLEKHH1, PLIN4, PLK1, PLK2, PLK4, PLPP2, PLPP5, PLSCR1, PMAIP1, PODXL2, POF1B, POGLUT3, POLD4, POLL, POLR3GL, POLR3H, POLRMT, POU2F1, POU2F2, PPFIBP2, PPIF, PPIL2, PPM1B, PPM1E, PPM1F, PPP1CC, PPP1R12A, PPP1R14C, PPP1R16A, PPP1R1C, PPP2R3A, PPP2R5D, PPP3R1, PPP4R3B, PPTC7, PRC1, PRDM1, PRDM10, PRDM15, PRICKLE2, PRIM2, PRKAA2, PRKACB, PRKAR1A, PRKCI, PRKCQ, PRKCZ, PRKD3, PRKG1, PRMT6, PRMT8, PRNP, PRPF38B, PRR11, PRR5, PRR5L, PRR7, PRRC1, PRRG4, PRSS12, PRSS22, PRSS23, PRTFDC1, PRXL2B, PSEN2, PSKH1, PSMB10, PSMB8, PSMB9, PSMD1, PSMD2, PSME4, PSMG4, PSRC1, PTAFR, PTBP3, PTDSS2, PTGES, PTGES2, PTGS2, PTK6, PTMS, PTPN13, PTPN14, PTPRG, PTPRH, PTPRK, PTPRZ1, PTTG1, PTTG2, PUM2, PUS1, PUS10, PUS7, PVR, PXK, PYCR1, PYCR3, PYGB, QRFPR, QSER1, QTMAN, QTRT1, R3HDM1, RAB13, RAB14, RAB22A, RAB25, RAB2B, RAB3B, RAB5A, RAB5B, RAB7B, RABGAP1, RABGAP1L, RACGAP1, RAD21, RAD23B, RAD51, RAD54L, RADX, RAET1G, RALA, RALGAPA2, RALGPS2, RANBP2, RAP1GDS1, RAP2B, RAPGEF2, RAPGEF3, RAPH1, RASAL2, RASSF8, RASSF9, RBBP7, RBCK1, RBFOX2, RBM12, RBM14, RBM15, RBM18, RBM25, RBM44, RBMS1, RBMS2, RBMS3, RC3H1, RCOR1, RDX, REC8, REL, RELL2, REPS2, REST, REV3L, REXO4, RFFL, RFLNB, RFX3, RGMA, RGS19, RHBDD3, RHBDF2, RHBDL1, RHOT2, RIGI, RIMKLB, RING1, RIPK2, RITA1, RMI2, RND3, RNF103, RNF115, RNF123, RNF144B, RNF152, RNF166, RNF169, RNF187, RNF19B, RNF38, ROCK1, ROCK2, ROS1, RPL12, RPP25, RPP25L, RPS6KA2, RPUSD1, RPUSD2, RRAGC, RRAGD, RRM1, RRM2, RRP12, RRP9, RSAD2, RSF1, RSPRY1, RSRC2, RTKN2, RTN4RL1, RUMY1, RUMY2, RUMY3, RUMY4, RUNDC3A, RWDD2A, RYBP, S100A2, S100A6, S100A8, S100A9, S100PBP, S1PR1, SAA1, SAA2, SACK1B, SACK1D, SACK1E, SAE1, SAMD10, SAMD4A, SAMD5, SAMD9, SAMD9L, SAMHD1, SAMTOR, SAP30, SAT1, SAV1, SBSN, SCART1, SCLT1, SCO2, SDCBP2, SDF2L1, SDHAF1, SDK2, SDR42E1, SDSL, SEC14L1, SEC23B, SEC24D, SEC31B, SECISBP2, SECISBP2L, SECTM1, SEL1L3, SELENOI, SELENOM, SEMA3A, SEMA3B, SEMA3C, SEMA5A, SEMA6C, SENP3, SENP7, SEPHS2, SERINC2, SERINC3, SERPINB13, SERPINB3, SERPINB4, SERPINB5, SERPINB7, SERPINE1, SERPINE2, SERPING1, SERTAD2, SERTAD4, SESN2, SESN3, SESTD1, SET, SETBP1, SETD5, SF3B1, SFXN4, SGK1, SGMS1, SGMS2, SGO1, SGO2, SGSH, SH2B2, SH2D3C, SH2D5, SH3D19, SH3RF1, SH3TC2, SHANK3, SHARPIN, SHC1, SHCBP1, SHFL, SHMT2, SHOC2, SIAH2, SIGIRR, SIK2, SIN3A, SIPA1L2, SIRPB2, SIRT6, SIX1, SKA1, SKA2, SKA3, SKAP2, SKP2, SLAIN2, SLC12A2, SLC12A6, SLC12A9, SLC13A3, SLC15A3, SLC16A12, SLC16A13, SLC16A3, SLC16A5, SLC16A9, SLC19A1, SLC20A1, SLC25A29, SLC25A34, SLC25A4, SLC26A11, SLC29A2, SLC29A4, SLC2A9, SLC30A4, SLC33A2, SLC35B3, SLC35D1, SLC35E4, SLC35F6, SLC36A4, SLC37A1, SLC37A2, SLC38A10, SLC38A7, SLC39A3, SLC3A2, SLC43A2, SLC43A3, SLC44A5, SLC48A1, SLC4A11, SLC4A2, SLC52A2, SLC52A3, SLC5A6, SLC66A1, SLC67A1, SLC6A20, SLC75A1, SLC7A8, SLC8A1, SLC9A6, SLC9A8, SLC9A9, SLCO4A1, SLFN13, SLPI, SLX9, SMAD3, SMC2, SMC3, SMC4, SMIM10L2A, SMIM26, SMO, SMS, SMUG1, SNAI2, SNAPC4, SNCA, SNRNP48, SNX16, SNX30, SNX7, SOAT1, SOCS1, SOCS5, SORL1, SOS1, SOX4, SOX6, SOX9, SP1, SP110, SP140L, SPAG5, SPARC, SPART, SPATA18, SPATA20, SPATA2L, SPATS2, SPC24, SPDL1, SPECC1, SPEN, SPHK2, SPIN1, SPOP, SPOPL, SPRR1A, SPRR1B, SPTBN1, SPTBN2, SQLE, SQSTM1, SREBF1, SRGAP2B, SRGAP2C, SRI, SRPK2, SRPX, SRSF4, SSH3, ST6GALNAC5, STAC, STAG1, STAG3, STAMBPL1, STARD13, STAT1, STAT4, STAU2, STC2, STEAP4, STIL, STK10, STK17B, STK3, STK38, STMN1, STOM, STON1, STON2, STRC, STRN, STYX, SUCO, SULF1, SULT1B1, SULT1E1, SUN2, SUN3, SURF2, SURF6, SUSD6, SVIP, SWAP70, SYNE4, SYNGR3, SYNJ1, SYT1, SYTL1, TAB2, TACC1, TACC3, TAF10, TAF1C, TAF9B, TANC1, TARDBP, TBC1D1, TBC1D19, TBC1D20, TBC1D23, TBC1D8B, TBL3, TCAF1, TCEAL1, TCEAL4, TCEAL9, TCF12, TCF4, TCF7L1, TCP11L1, TDRD7, TDRP, TEAD1, TECPR1, TEF, TENM3, TENT5B, TERT, TESK2, TET2, TET3, TEX261, TEX264, TFCP2L1, TGFB2, TGFBI, THAP7, THBS1, THBS2, THBS3, THEM6, TIAM2, TICRR, TIGAR, TIGD5, TIPARP, TIPE1, TJP1, TLCD1, TLK1, TLL1, TLN2, TLR2, TM4SF1, TM7SF2, TMC4, TMCC2, TMCC3, TMED1, TMEM120B, TMEM125, TMEM131L, TMEM132A, TMEM134, TMEM14A, TMEM150A, TMEM175, TMEM177, TMEM184A, TMEM200A, TMEM223, TMEM229B, TMEM250, TMEM255B, TMEM259, TMEM263, TMEM38A, TMEM45A, TMEM59L, TMEM65, TMEM87A, TMOD2, TMOD3, TMPRSS15, TMT1A, TNFAIP8, TNFRSF10B, TNFRSF10C, TNFRSF10D, TNFRSF12A, TNFRSF14, TNFRSF21, TNIK, TNKS2, TNRC6C, TNXB, TOB1, TOP2A, TOPBP1, TP73, TPD52, TPX2, TRA2A, TRA2B, TRABD, TRAF1, TRAF6, TRAM2, TRAPPC12, TREM1, TRERF1, TRIB2, TRIB3, TRIM14, TRIM21, TRIM22, TRIM25, TRIM5, TRIM59, TRIM68, TRIML2, TRIO, TRIP13, TRMT1, TRMT6, TRMT61A, TRNP1, TROAP, TRPS1, TSC22D2, TSC22D3, TSEN2, TSHZ2, TSNARE1, TSPAN1, TSPAN5, TSPYL2, TSR2, TST, TSTD1, TTBK2, TTC9, TTK, TTLL11, TTLL3, TTLL5, TUBA1A, TUBA1B, TUBA1C, TUBB, TUBGCP6, TULP3, TUT1, TUT7, TWIST2, TWSG1, TXNIP, TYMP, TYMS, TYSND1, UBA7, UBAP1L, UBE2C, UBE2G2, UBE2L6, UBE2Q2, UBE2S, UBE4B, UBR3, UBR5, UBXN7, UFSP1, UGCG, UGT8, UHRF1, ULK3, UNC13D, UNC5B, UNC93B1, UPF3A, UPF3B, UPP1, UQCC3, UQCC5, USP1, USP12, USP13, USP18, USP20, USP24, USP34, USP47, USP53, UTRN, UVRAG, VANGL2, VAV3, VCAN, VEGFA, VEGFC, VGLL3, VIM, VOPP1, VPS18, VSIR, VSNL1, VSTM2L, VWA5A, VWA8, VWDE, WASF1, WASF2, WASHC1, WBP11, WDHD1, WDR25, WDR45, WDR48, WDR62, WDR74, WDR76, WDR91, WEE1, WFS1, WNK3, WNK4, WNT9A, XAF1, XDH, XG, XPO1, XRCC6, XRN1, XYLT1, YAE1, YAP1, YBX2, YDJC, YES1, YIPF5, YTHDC1, YWHAB, YWHAE, YWHAH, YWHAZ, ZBED6, ZBED8, ZBTB16, ZBTB20, ZBTB38, ZBTB41, ZBTB47, ZC3H11A, ZC3HAV1, ZC4H2, ZCCHC3, ZDHHC17, ZDHHC23, ZDHHC24, ZDHHC4, ZFHX3, ZFHX4, ZFP2, ZFP36L1, ZFP36L2, ZFP37, ZFP82, ZFP91, ZFP92, ZFYVE27, ZKSCAN7, ZMIZ1, ZNF133, ZNF146, ZNF160, ZNF195, ZNF217, ZNF239, ZNF254, ZNF26, ZNF287, ZNF311, ZNF320, ZNF331, ZNF337, ZNF367, ZNF385C, ZNF395, ZNF419, ZNF433, ZNF443, ZNF449, ZNF471, ZNF48, ZNF493, ZNF512B, ZNF517, ZNF524, ZNF528, ZNF554, ZNF558, ZNF563, ZNF593, ZNF598, ZNF608, ZNF618, ZNF626, ZNF629, ZNF665, ZNF667, ZNF675, ZNF688, ZNF699, ZNF736, ZNF737, ZNF750, ZNF75A, ZNF780B, ZNF786, ZNF79, ZNF837, ZNF839, ZNF85, ZNF862, ZNHIT2, ZRANB1, ZSCAN18, ZSCAN2, ZSCAN31, ZSCAN4, ZSWIM6, ZXDB, ZYG11A

Column: oncotarget-08-81892.nxml--Unnamed_0
Caption: the samples were HPV negative. Focusing on U-ISGF3 controlled genes, our analysis revealed that **2**  The 29 genes listed in the left column are targets for U-ISGF3 (an un-phosphorylated complex of STAT1-STAT2-IRF9), column 2 lists the HPV+/HPV- head and neck cancer from The Cancer Genome Atlas expression ratio for each geneBATF2BST2DDX58DDX60EPSTI1HERC5HERC6IFI27IFI35IFI44IFI44LIFIH1IFIT1IFIT3IFITM1IRF7ISG15MX1MX2OAS1OAS2OAS3OASLPLSCR1RARRES3RTP4STAT1TMEM140XAF1
Genes (29): BATF2, BST2, DDX60, EPSTI1, HERC5, HERC6, IFI27, IFI35, IFI44, IFI44L, IFIH1, IFIT1, IFIT3, IFITM1, IRF7, ISG15, MX1, MX2, OAS1, OAS2, OAS3, OASL, PLAAT4, PLSCR1, RIGI, RTP4, STAT1, TMEM140, XAF1
